Gene lists read by software from the paper's tables and supplementary files (Rummagene). Names were converted to human gene symbols, whatever the organism studied; row order is not kept.

Genes (26): BGN, COL3A1, EFEMP2, ELN, FBN1, FBN2, FLNA, FOXE3, HCN4, LOX, LTBP3, MAT2A, MFAP5, MYH11, MYLK, NOTCH1, PRKG1, SKI, SLC2A10, SMAD2, SMAD3, SMAD4, TGFB2, TGFB3, TGFBR1, TGFBR2
Column: v1.xml-TABLE_I-Unnamed_0

Paper: PMC8513124
